Paper: PMC13589937
Gene lists read by software from the paper's tables and supplementary files (Rummagene). Names were converted to human gene symbols, whatever the organism studied; row order is not kept.

Column: mmc1.pdf-0-MTMs
Genes (6): FIG4, INPP5E, INPP5J, OCRL, PTEN, TPTE2
